Paper: PMC1257610
Source: Rummagene, which extracts columns of genes from supplementary tables. Genes are given as human symbols even where the study used another organism, and not in the table's order.

Column: ehp0113-000801.nxml--Gene_symbol
Caption: expression of 19 cytokine genes was significantly different between the exposed and control subjects (**Table 3**)  List of cytokine probe sets identified by U133 GeneChips from the cytokine subset that were significantly different in benzene-exposed and unexposed individuals.aPBEFIFNGR1CXCL16PPP1CBCCNT2IL6RIL16IL4RIL10RAIL2RBCIP29IL11RACISHSOCS3IFNGPF4GP1BBDDA3TFPIPDE7B
Genes (20): CCNT2, CISH, CXCL16, GP1BB, IFNG, IFNGR1, IL10RA, IL11RA, IL16, IL2RB, IL4R, IL6R, NAMPT, PDE7B, PF4, PPP1CB, PSRC1, SARNP, SOCS3, TFPI
